Source: Rummagene, which extracts columns of genes from supplementary tables. Genes are given as human symbols even where the study used another organism, and not in the table's order.

Genes (14): CCR2, GAPDH, IDO1, IL10, IL1B, IL6, MAOA, SLC6A4, TBP, TLR2, TLR4, TNF, TPH1, TPH2
Column: 41398_2020_876_MOESM5_ESM.docx-0-Gene
Caption: machine (Applied Biosystems, Foster City, CA). Genes of interest are listed in Supplementary Table **1**  Supplementary Tables

Paper: PMC7297973
